Paper: PMC5702523
Gene lists read by software from the paper's tables and supplementary files (Rummagene). Names were converted to human gene symbols, whatever the organism studied; row order is not kept.

Column: SCT3-6-2173.nxml--CD_cluster_of_differentiation
Caption: Other strategies using cell‐sorting have exploited the expression of CD49a (integrin α**1**)  Surface antigen expression on human bone marrow‐derived mesenchymal stem cells (MSCs)ITGALITGAMANPEPCD14CD19ITGB1PECAM1CD34CD36CD44PTPRCITGA1ITGA2ITGA3ITGA4ITGA5ITGAVICAM1CD58ITGB3TFRCNT5ETHY1ICAM2ITGB4ENGVCAM1TNFRSF1ATNFRSF1BIL1R1IL4RPROM1PDGFRAPDGFRBMCAMALCAMCD200IGF1RNGFRSSEA4N.A.
Genes (28): ALCAM ANPEP CD14 CD19 CD200 CD34 CD36 CD44 CD58 ICAM1 ICAM2 IGF1R IL4R ITGA1 ITGA5 ITGAV ITGB1 ITGB3 ITGB4 MCAM NGFR PECAM1 PROM1 PTPRC TFRC TNFRSF1A TNFRSF1B VCAM1
